Gene lists read by software from the paper's tables and supplementary files (Rummagene). Names were converted to human gene symbols, whatever the organism studied; row order is not kept.

Genes (6): HOXA9, ISL1, NKX6-2, SPAG6, ZIC1, ZNF154
Column: pone.0137003.s002.docx-0-Gene_symbol; pone.0137003.s001.docx-0-Gene_Symbol
Caption: **S2 Table**  CpG island information.Table listing the genomic location of the promoter-associated CpG island regions assessed for each of the six genes.(DOCX)  Click here for additional data file

Paper: PMC4558003
